Gene lists read by software from the paper's tables and supplementary files (Rummagene). Names were converted to human gene symbols, whatever the organism studied; row order is not kept.

Genes (9): SUPT20H, C3, C4A, CDK5RAP1, C2, NUCLEOLIN, CD82, CKLF, C5
Column: JHE2021-8831114.nxml--Criteria
Caption: the same procedure for both the main and subcriteria, the resulting weights given in **Table 6**  Weight of the subcriteriaC1C12C13C2C22C23C3C32C33C4C42C5C52C53

Paper: PMC7872770
